Paper: PMC8636173 (part 6 of 7)
Source: Rummagene, which extracts columns of genes from supplementary tables. Genes are given as human symbols even where the study used another organism, and not in the table's order.

Column: mmc4.xlsx-Data_file_S3_tab_1-Unnamed_225
Caption: compared with mock controls and safe vector designs (Figures 2E, 2F, 2H, and 2I; **Table S3**)  Table S3. GSEA results for the 106 custom gene sets related to hematopoiesis and leukemia
Genes (22): ADCY3 B3GALNT1 BSPRY CD22 CDH7 DNAJC12 EXOC3L1 F5 FASTKD2 GRB10 HDAC9 HSH2D IFI27L2 KIFC3 NRP1 PAWR PLSCR1 RPS15A SLC5A6 SSX2IP ST8SIA4 WBP11

Column: mmc4.xlsx-Data_file_S3_tab_1-Unnamed_226
Caption: compared with mock controls and safe vector designs (Figures 2E, 2F, 2H, and 2I; **Table S3**)  Table S3. GSEA results for the 106 custom gene sets related to hematopoiesis and leukemia
Genes (19): CCND3 CD72 CS DTX3L FRMD4B GAL3ST1 HK1 LEPROT MYCL PCNP PDGFC RACGAP1 RBM10 RFX2 RPL34 SH2D1A SSH2 ST3GAL6 TM4SF1

Column: mmc4.xlsx-Data_file_S3_tab_1-Unnamed_227
Caption: compared with mock controls and safe vector designs (Figures 2E, 2F, 2H, and 2I; **Table S3**)  Table S3. GSEA results for the 106 custom gene sets related to hematopoiesis and leukemia
Genes (21): ACER2 ALB ARF6 CREBZF DLGAP2 ELOVL2 MAN2A2 MARVELD2 MLEC MLIP MMP28 MYCN NIBAN2 OCIAD2 PLBD1 PLK1 PRR14 RAPGEF3 SLC16A3 TCF7L2 TM2D3

Column: mmc4.xlsx-Data_file_S3_tab_1-Unnamed_228
Caption: compared with mock controls and safe vector designs (Figures 2E, 2F, 2H, and 2I; **Table S3**)  Table S3. GSEA results for the 106 custom gene sets related to hematopoiesis and leukemia
Genes (19): ACOT1 BLNK CACNB1 CAP2 CEP95 CNKSR3 CTDP1 GNG11 GNPTAB IFI27L2 INHA LAMP2 NET1 NLN RUNX1T1 YIF1B ZNF567 ZNF609 ZYX

Column: mmc4.xlsx-Data_file_S3_tab_1-Unnamed_229
Caption: compared with mock controls and safe vector designs (Figures 2E, 2F, 2H, and 2I; **Table S3**)  Table S3. GSEA results for the 106 custom gene sets related to hematopoiesis and leukemia
Genes (19): AREG BIN1 CCDC92 CD99 CDH16 CDKN1C EEF2KMT EGR1 FSTL1 IL9R MGAT1 NELFE OSBPL3 SRGN TBC1D4 TMEM45A TMEM9 UGT3A2 VNN1

Column: mmc4.xlsx-Data_file_S3_tab_1-Unnamed_230
Caption: compared with mock controls and safe vector designs (Figures 2E, 2F, 2H, and 2I; **Table S3**)  Table S3. GSEA results for the 106 custom gene sets related to hematopoiesis and leukemia
Genes (21): AOX1 BCAT1 CDKN1C CTRL FOXO1 H1-1 HDAC1 HOXA2 ISG20 KIAA0825 LTN1 MAN2A2 NCAPH NREP PGAP1 PLS1 RGL1 SPAG6 UPK1A VCL ZFP91

Column: mmc4.xlsx-Data_file_S3_tab_1-Unnamed_231
Caption: compared with mock controls and safe vector designs (Figures 2E, 2F, 2H, and 2I; **Table S3**)  Table S3. GSEA results for the 106 custom gene sets related to hematopoiesis and leukemia
Genes (20): ARL6 BRIP1 C1QTNF6 CBFA2T3 CRHBP CYTL1 DDX18 DNAJB14 DST MANEA MFAP4 MFAP5 MPC2 RPP30 SCO2 SMAD1 SOD2 SORL1 STEAP4 TGM2

Column: mmc4.xlsx-Data_file_S3_tab_1-Unnamed_232
Caption: compared with mock controls and safe vector designs (Figures 2E, 2F, 2H, and 2I; **Table S3**)  Table S3. GSEA results for the 106 custom gene sets related to hematopoiesis and leukemia
Genes (20): ABCB9 ALAS1 ANO2 APAF1 ATP5PD BGN CENPW CLDN22 FAM131A GALNT6 GSPT2 LRR1 MMEL1 NEGR1 NOTCH3 P2RX7 PPM1H STAP1 TSPAN7 TXNDC5

Column: mmc4.xlsx-Data_file_S3_tab_1-Unnamed_233
Caption: compared with mock controls and safe vector designs (Figures 2E, 2F, 2H, and 2I; **Table S3**)  Table S3. GSEA results for the 106 custom gene sets related to hematopoiesis and leukemia
Genes (20): AIMP2 BCAS2 BCL6 COX8A DAB1 EBF2 F11R GLTP GNA14 HNRNPK MRPS27 PITX2 PKN3 SEMA6B SLC35G2 SLC40A1 TAF8 TFPI VENTX ZFP69B

Column: mmc4.xlsx-Data_file_S3_tab_1-Unnamed_234
Caption: compared with mock controls and safe vector designs (Figures 2E, 2F, 2H, and 2I; **Table S3**)  Table S3. GSEA results for the 106 custom gene sets related to hematopoiesis and leukemia
Genes (20): ADAP1 ALDOC ANGEL1 CD40 GIMAP2 HOXA5 LANCL1 LY6E MAGEH1 MS4A2 OIP5 PLPP1 RHOBTB3 SCGB3A1 SET SPOCK3 SPRY4 STK10 TACSTD2 TPSAB1

Column: mmc4.xlsx-Data_file_S3_tab_1-Unnamed_235
Caption: compared with mock controls and safe vector designs (Figures 2E, 2F, 2H, and 2I; **Table S3**)  Table S3. GSEA results for the 106 custom gene sets related to hematopoiesis and leukemia
Genes (21): ATP11B CDH4 CSTF2T DENND2B DIAPH1 DUX1 ENTREP3 INSL3 KLF13 KYNU MAD2L1 MEIS1 PGGHG SESN1 SLC12A2 SLC6A6 SNRK SPTLC1 TEAD2 TNNC1 ZNF512B

Column: mmc4.xlsx-Data_file_S3_tab_1-Unnamed_236
Caption: compared with mock controls and safe vector designs (Figures 2E, 2F, 2H, and 2I; **Table S3**)  Table S3. GSEA results for the 106 custom gene sets related to hematopoiesis and leukemia
Genes (19): ATP6V1B2 BNC1 CAMK1D GP5 HIPK2 IGLL1 MMP7 MVP NCBP2 PCBD1 PCLO PKM PVR TIAL1 TLR3 TMEM160 TNS3 TXNIP ZC3H13

Column: mmc4.xlsx-Data_file_S3_tab_1-Unnamed_237
Caption: compared with mock controls and safe vector designs (Figures 2E, 2F, 2H, and 2I; **Table S3**)  Table S3. GSEA results for the 106 custom gene sets related to hematopoiesis and leukemia
Genes (17): CDKN1C CSNK1G2 CYTL1 DYNC2LI1 FOSL2 FXYD2 GRTP1 HOXA6 ID4 MCM4 MEST PARP1 PPT2 RNF103 RUNX1 SPARC TPM2

Column: mmc4.xlsx-Data_file_S3_tab_1-Unnamed_238
Caption: compared with mock controls and safe vector designs (Figures 2E, 2F, 2H, and 2I; **Table S3**)  Table S3. GSEA results for the 106 custom gene sets related to hematopoiesis and leukemia
Genes (20): C1QTNF1 CCNB1IP1 CREB3L2 DNAH6 EFCAB7 FZD4 GLIS3 GRB7 HPS1 ITGA6 ME3 NCKAP1 OSCP1 PDHA1 PIEZO1 PLA2G12A PLXNA4 PSKH1 REEP5 SOCS5

Column: mmc4.xlsx-Data_file_S3_tab_1-Unnamed_239
Caption: compared with mock controls and safe vector designs (Figures 2E, 2F, 2H, and 2I; **Table S3**)  Table S3. GSEA results for the 106 custom gene sets related to hematopoiesis and leukemia
Genes (19): CENATAC CREB3 CSRNP1 EXPH5 FBLN1 HLA-DQA1 HOXB5 ITGAE MEGF6 MYADM NDUFA8 RAMP3 RBP4 RGL3 RNF115 SAT1 SNRPA TSPYL4 UBE2T

Column: mmc4.xlsx-Data_file_S3_tab_1-Unnamed_240
Caption: compared with mock controls and safe vector designs (Figures 2E, 2F, 2H, and 2I; **Table S3**)  Table S3. GSEA results for the 106 custom gene sets related to hematopoiesis and leukemia
Genes (20): BICD1 CD200 EIF3L EMID1 FBLN5 HAUS8 HOXA10 NUBPL PBX3 PLCB4 PLXNC1 POGLUT3 PPM1L PRKG1 RFX5 RNPEP RTN3 SAG SLCO3A1 VAV3

Column: mmc4.xlsx-Data_file_S3_tab_1-Unnamed_241
Caption: compared with mock controls and safe vector designs (Figures 2E, 2F, 2H, and 2I; **Table S3**)  Table S3. GSEA results for the 106 custom gene sets related to hematopoiesis and leukemia
Genes (21): ADCY7 AFTPH CAND2 CAP2 CDK2AP1 CDK4 CTNNAL1 FKBP1B HID1 IPO11 OMD PPP1R11 PRR5 S100Z SERPING1 SLC75A1 SPINT2 SRD5A1 TNFSF13B XPNPEP3 ZC3H3

Column: mmc4.xlsx-Data_file_S3_tab_1-Unnamed_242
Caption: compared with mock controls and safe vector designs (Figures 2E, 2F, 2H, and 2I; **Table S3**)  Table S3. GSEA results for the 106 custom gene sets related to hematopoiesis and leukemia
Genes (20): BPGM BST2 CALML4 CARD9 CDH26 CTNNA1 DHX16 ECE2 FCGRT FH MAP9 PLEK2 POU2F3 RERE RIDA RPS28 SYT6 TACC1 TNFAIP2 ZNF160

Column: mmc4.xlsx-Data_file_S3_tab_1-Unnamed_243
Caption: compared with mock controls and safe vector designs (Figures 2E, 2F, 2H, and 2I; **Table S3**)  Table S3. GSEA results for the 106 custom gene sets related to hematopoiesis and leukemia
Genes (20): ADISSP ARHGEF28 B4GALT6 CAPN3 CASP12 CYBC1 EXO1 FBXO30 LAMA3 MPZL1 MRPS34 NID1 NUP214 PBX1 PPP1R3B RPLP2 SLC16A9 TAF7 TRO ZNF529

Column: mmc4.xlsx-Data_file_S3_tab_1-Unnamed_244
Caption: compared with mock controls and safe vector designs (Figures 2E, 2F, 2H, and 2I; **Table S3**)  Table S3. GSEA results for the 106 custom gene sets related to hematopoiesis and leukemia
Genes (19): CFH DNAAF1 DSCC1 ECE1 HBQ1 MAPKAPK2 MPZL1 NFRKB NR4A2 SCAND1 SEC24D SEZ6L2 SLC16A6 SLC7A1 TGFBRAP1 TP53INP1 YY1 ZFX ZNF395

Column: mmc4.xlsx-Data_file_S3_tab_1-Unnamed_245
Caption: compared with mock controls and safe vector designs (Figures 2E, 2F, 2H, and 2I; **Table S3**)  Table S3. GSEA results for the 106 custom gene sets related to hematopoiesis and leukemia
Genes (20): ACP6 ARAP2 ARHGEF17 CNIH3 CNN2 DIAPH2 DPY19L4 DUS4L EIF2S2 ENO1 MDFI NBEA NETO1 NR0B1 NUDCD3 PRDM16 SLU7 STXBP6 XPO1 ZFHX3

Column: mmc4.xlsx-Data_file_S3_tab_1-Unnamed_246
Caption: compared with mock controls and safe vector designs (Figures 2E, 2F, 2H, and 2I; **Table S3**)  Table S3. GSEA results for the 106 custom gene sets related to hematopoiesis and leukemia
Genes (19): ADAM10 CCND1 CLINT1 COPB2 EIF4EBP2 FAIM FAM209A FKBP15 HIBCH HTR2C KCNA2 KIFC2 LDB2 PF4 RRAS2 RTN3 SLC2A10 SPIN1 TSNARE1

Column: mmc4.xlsx-Data_file_S3_tab_1-Unnamed_247
Caption: compared with mock controls and safe vector designs (Figures 2E, 2F, 2H, and 2I; **Table S3**)  Table S3. GSEA results for the 106 custom gene sets related to hematopoiesis and leukemia
Genes (18): ACOT11 DACH1 EPB41L3 FEV FNBP1L IPO9 KIT MMP21 MRPL14 PPIL2 RBM46 RFXANK SIDT1 SLC27A2 TENT5A TMPRSS3 UBE2H VPS37D

Column: mmc4.xlsx-Data_file_S3_tab_1-Unnamed_248
Caption: compared with mock controls and safe vector designs (Figures 2E, 2F, 2H, and 2I; **Table S3**)  Table S3. GSEA results for the 106 custom gene sets related to hematopoiesis and leukemia
Genes (20): ACVR2A ADAMTSL4 ADAT2 AGER CARD19 FKBP8 FTH1 GIMAP8 GSDMC HTATIP2 LAPTM4B MAPK13 OR2L13 POP5 PPM1D PXDC1 RNASEH2B SIT1 UGDH VWCE

Column: mmc4.xlsx-Data_file_S3_tab_1-Unnamed_249
Caption: compared with mock controls and safe vector designs (Figures 2E, 2F, 2H, and 2I; **Table S3**)  Table S3. GSEA results for the 106 custom gene sets related to hematopoiesis and leukemia
Genes (17): ACTR3B ARHGAP29 BARD1 CACYBP DEFA4 EEF1AKMT3 ERAS HMGA2 HOXC10 IL6ST KPNA2 MAP1LC3B SH3BGRL3 SOX8 TOR1B WDR17 ZNF117

Column: mmc4.xlsx-Data_file_S3_tab_1-Unnamed_250
Caption: compared with mock controls and safe vector designs (Figures 2E, 2F, 2H, and 2I; **Table S3**)  Table S3. GSEA results for the 106 custom gene sets related to hematopoiesis and leukemia
Genes (20): BRI3 CDC20 CLIP3 DAG1 EMID1 EOGT F11R IL5RA LYST PCDHGA4 PFN2 PTMA RASSF6 SASH1 SASH3 TC2N TIMCC TRIM14 TRIM32 WDR44

Column: mmc4.xlsx-Data_file_S3_tab_1-Unnamed_251
Caption: compared with mock controls and safe vector designs (Figures 2E, 2F, 2H, and 2I; **Table S3**)  Table S3. GSEA results for the 106 custom gene sets related to hematopoiesis and leukemia
Genes (20): ALPK3 CASP4 CLSTN1 DEPTOR DOCK7 ECM1 EPSTI1 FKBP2 HMGCR HNRNPAB MCL1 NIFK PGR QTMAN RNASET2 RPAIN SSH3 TSPAN3 TWF2 VAPA

Column: mmc4.xlsx-Data_file_S3_tab_1-Unnamed_252
Caption: compared with mock controls and safe vector designs (Figures 2E, 2F, 2H, and 2I; **Table S3**)  Table S3. GSEA results for the 106 custom gene sets related to hematopoiesis and leukemia
Genes (12): ABCC2 ARHGEF18 CDC14B CDCA5 DAPK1 ELMO3 G2E3 IFT88 LCP1 RAB2B SGK2 ZNF710

Column: mmc4.xlsx-Data_file_S3_tab_1-Unnamed_253
Caption: compared with mock controls and safe vector designs (Figures 2E, 2F, 2H, and 2I; **Table S3**)  Table S3. GSEA results for the 106 custom gene sets related to hematopoiesis and leukemia
Genes (12): ATP6V0E1 CBX7 DGKD DLG3 F11R FBLN5 MYO1F MYO5C PLEKHG1 PRPS1 RNF144A TCL1A

Column: mmc4.xlsx-Data_file_S3_tab_1-Unnamed_254
Caption: compared with mock controls and safe vector designs (Figures 2E, 2F, 2H, and 2I; **Table S3**)  Table S3. GSEA results for the 106 custom gene sets related to hematopoiesis and leukemia
Genes (11): ACACB ADH5 ARRDC4 CSE1L FOXA3 KCNS1 MDK PITPNC1 RRAS SCHIP1 UBE2L6

Column: mmc4.xlsx-Data_file_S3_tab_1-Unnamed_255
Caption: compared with mock controls and safe vector designs (Figures 2E, 2F, 2H, and 2I; **Table S3**)  Table S3. GSEA results for the 106 custom gene sets related to hematopoiesis and leukemia
Genes (11): E2F3 EVI5L LOC391322 MPZL1 NIPBL NUPR1 PRKCQ RAD51C ST3GAL6 TNFAIP2 TRIM62

Column: mmc4.xlsx-Data_file_S3_tab_1-Unnamed_256
Caption: compared with mock controls and safe vector designs (Figures 2E, 2F, 2H, and 2I; **Table S3**)  Table S3. GSEA results for the 106 custom gene sets related to hematopoiesis and leukemia
Genes (11): ACACA ADIPOR1 CSRP2 CYP2A13 IGLL1 INSR LILRB2 PARM1 PGBD3 SLC6A9 SMC1A

Column: mmc4.xlsx-Data_file_S3_tab_1-Unnamed_257
Caption: compared with mock controls and safe vector designs (Figures 2E, 2F, 2H, and 2I; **Table S3**)  Table S3. GSEA results for the 106 custom gene sets related to hematopoiesis and leukemia
Genes (12): ACKR3 ACOX1 CYBB DMXL2 DPYD ENO1 FAM216A FRMD5 MRPS18B NOL3 SLC10A7 TRIP13

Column: mmc4.xlsx-Data_file_S3_tab_1-Unnamed_258
Caption: compared with mock controls and safe vector designs (Figures 2E, 2F, 2H, and 2I; **Table S3**)  Table S3. GSEA results for the 106 custom gene sets related to hematopoiesis and leukemia
Genes (11): ADA2 CAMKK1 CEP68 IFRD2 LRP10 MFSD6 MTHFD2 QSOX1 STAT2 SV2A VAPA

Column: mmc4.xlsx-Data_file_S3_tab_1-Unnamed_259
Caption: compared with mock controls and safe vector designs (Figures 2E, 2F, 2H, and 2I; **Table S3**)  Table S3. GSEA results for the 106 custom gene sets related to hematopoiesis and leukemia
Genes (11): ASGR2 ID4 KANK3 KCTD3 MOV10 NUSAP1 RPL31 TBXA2R TGIF1 TIPARP ZBTB43

Column: mmc4.xlsx-Data_file_S3_tab_1-Unnamed_260
Caption: compared with mock controls and safe vector designs (Figures 2E, 2F, 2H, and 2I; **Table S3**)  Table S3. GSEA results for the 106 custom gene sets related to hematopoiesis and leukemia
Genes (12): CHCHD7 DHRS3 ERBB3 FKBP5 HSD11B2 LAMA5 NDUFA9 PDXK RBPMS RFC1 ZMAT1 ZSCAN12

Column: mmc4.xlsx-Data_file_S3_tab_1-Unnamed_261
Caption: compared with mock controls and safe vector designs (Figures 2E, 2F, 2H, and 2I; **Table S3**)  Table S3. GSEA results for the 106 custom gene sets related to hematopoiesis and leukemia
Genes (12): ATOX1 BCKDHB CDH19 DHFR DLG5 F2R GLRA1 HSD3B7 MRPL12 PLPP1 RPGR TLR5

Column: mmc4.xlsx-Data_file_S3_tab_1-Unnamed_262
Caption: compared with mock controls and safe vector designs (Figures 2E, 2F, 2H, and 2I; **Table S3**)  Table S3. GSEA results for the 106 custom gene sets related to hematopoiesis and leukemia
Genes (12): EHBP1 GNPDA1 HOXA2 KLF12 LY75 MS4A3 PSMD7 PTPN12 RORA ST18 ZNF165 ZNF710

Column: mmc4.xlsx-Data_file_S3_tab_1-Unnamed_263
Caption: compared with mock controls and safe vector designs (Figures 2E, 2F, 2H, and 2I; **Table S3**)  Table S3. GSEA results for the 106 custom gene sets related to hematopoiesis and leukemia
Genes (11): CORO6 CXXC4 EFCAB14 FANCF GJB5 GMDS MTMR9 PCDH8 PSMB5 SMYD3 SOAT1

Column: mmc4.xlsx-Data_file_S3_tab_1-Unnamed_264
Caption: compared with mock controls and safe vector designs (Figures 2E, 2F, 2H, and 2I; **Table S3**)  Table S3. GSEA results for the 106 custom gene sets related to hematopoiesis and leukemia
Genes (12): ARL6 C1orf116 CCDC6 DYRK3 GNA15 IL2RG INTS7 PLPP1 PRIM1 PRKCB ZMYM6 ZNF516

Column: mmc4.xlsx-Data_file_S3_tab_1-Unnamed_265
Caption: compared with mock controls and safe vector designs (Figures 2E, 2F, 2H, and 2I; **Table S3**)  Table S3. GSEA results for the 106 custom gene sets related to hematopoiesis and leukemia
Genes (11): ADIRF ARRDC4 CRISP3 H2BC18 KDR LSM2 MGMT PAIP1 RGP1 SERP2 SSBP2

Column: mmc4.xlsx-Data_file_S3_tab_1-Unnamed_266
Caption: compared with mock controls and safe vector designs (Figures 2E, 2F, 2H, and 2I; **Table S3**)  Table S3. GSEA results for the 106 custom gene sets related to hematopoiesis and leukemia
Genes (11): DEPTOR IDI1 ISCA1 JPT1 LCP1 LRRC1 PACSIN1 PALLD SELE TEK TRIM21

Column: mmc4.xlsx-Data_file_S3_tab_1-Unnamed_267
Caption: compared with mock controls and safe vector designs (Figures 2E, 2F, 2H, and 2I; **Table S3**)  Table S3. GSEA results for the 106 custom gene sets related to hematopoiesis and leukemia
Genes (10): AKT3 AOX1 DUSP10 EPB41L2 KCTD6 LRIG1 NASP NLRP1 S1PR1 SLC27A2

Column: mmc4.xlsx-Data_file_S3_tab_1-Unnamed_268
Caption: compared with mock controls and safe vector designs (Figures 2E, 2F, 2H, and 2I; **Table S3**)  Table S3. GSEA results for the 106 custom gene sets related to hematopoiesis and leukemia
Genes (9): CD200 CD300A CENPH CHRNA2 HSPA1A RCN1 SSB SYPL1 ZNF558

Column: mmc4.xlsx-Data_file_S3_tab_1-Unnamed_269
Caption: compared with mock controls and safe vector designs (Figures 2E, 2F, 2H, and 2I; **Table S3**)  Table S3. GSEA results for the 106 custom gene sets related to hematopoiesis and leukemia
Genes (10): ATP2C1 CAMK1 CHEK2 CLEC10A FGD5 GIPC2 HECA PLA2G7 POGZ TRAT1

Column: mmc4.xlsx-Data_file_S3_tab_1-Unnamed_270
Caption: compared with mock controls and safe vector designs (Figures 2E, 2F, 2H, and 2I; **Table S3**)  Table S3. GSEA results for the 106 custom gene sets related to hematopoiesis and leukemia
Genes (10): ATP2B1 BTF3 DDAH2 DUSP3 GLRB MPHOSPH9 PTGES RBP1 TCAF1 TSTD2

Column: mmc4.xlsx-Data_file_S3_tab_1-Unnamed_271
Caption: compared with mock controls and safe vector designs (Figures 2E, 2F, 2H, and 2I; **Table S3**)  Table S3. GSEA results for the 106 custom gene sets related to hematopoiesis and leukemia
Genes (11): AGPAT3 CRY1 FPR2 GART GNE HTR4 ITM2C NDUFA1 SOX18 TRIM68 TSPAN8

Column: mmc4.xlsx-Data_file_S3_tab_1-Unnamed_272
Caption: compared with mock controls and safe vector designs (Figures 2E, 2F, 2H, and 2I; **Table S3**)  Table S3. GSEA results for the 106 custom gene sets related to hematopoiesis and leukemia
Genes (11): ATP5MC1 COL16A1 DKC1 ESRP1 GPS2 MAPKBP1 RHOJ RXRA SLK SMC4 TCEAL4

Column: mmc4.xlsx-Data_file_S3_tab_1-Unnamed_273
Caption: compared with mock controls and safe vector designs (Figures 2E, 2F, 2H, and 2I; **Table S3**)  Table S3. GSEA results for the 106 custom gene sets related to hematopoiesis and leukemia
Genes (11): CAMTA2 CLDN12 FGD5 GLRX PGD PRR13 QPCT RAB4A RPL22 SPRY2 ZNF322

Column: mmc4.xlsx-Data_file_S3_tab_1-Unnamed_274
Caption: compared with mock controls and safe vector designs (Figures 2E, 2F, 2H, and 2I; **Table S3**)  Table S3. GSEA results for the 106 custom gene sets related to hematopoiesis and leukemia
Genes (10): CCND2 CYP1B1 HHEX NADK PHYH PSMB5 RHOA TMC6 TSPAN7 VOPP1

Column: mmc4.xlsx-Data_file_S3_tab_1-Unnamed_275
Caption: compared with mock controls and safe vector designs (Figures 2E, 2F, 2H, and 2I; **Table S3**)  Table S3. GSEA results for the 106 custom gene sets related to hematopoiesis and leukemia
Genes (9): BEND4 EIF5B FOXC1 LYPD1 MYCT1 NLRC5 PHB1 RAP1B SECTM1

Column: mmc4.xlsx-Data_file_S3_tab_1-Unnamed_276
Caption: compared with mock controls and safe vector designs (Figures 2E, 2F, 2H, and 2I; **Table S3**)  Table S3. GSEA results for the 106 custom gene sets related to hematopoiesis and leukemia
Genes (10): ADAM15 EFNB1 HSPB1 ITIH1 KCTD15 MCTP1 RPSA STK38 SUCLG2 TAF9B

Column: mmc4.xlsx-Data_file_S3_tab_1-Unnamed_277
Caption: compared with mock controls and safe vector designs (Figures 2E, 2F, 2H, and 2I; **Table S3**)  Table S3. GSEA results for the 106 custom gene sets related to hematopoiesis and leukemia
Genes (9): CHN2 NEGR1 PTGS1 RPS23 SP3 TEX15 TRAF5 UBE2N VLDLR

Column: mmc4.xlsx-Data_file_S3_tab_1-Unnamed_278
Caption: compared with mock controls and safe vector designs (Figures 2E, 2F, 2H, and 2I; **Table S3**)  Table S3. GSEA results for the 106 custom gene sets related to hematopoiesis and leukemia
Genes (7): ADRB2 CBFB GLS MCM7 PRPF18 STMN1 ZMAT1

Column: mmc4.xlsx-Data_file_S3_tab_1-Unnamed_279
Caption: compared with mock controls and safe vector designs (Figures 2E, 2F, 2H, and 2I; **Table S3**)  Table S3. GSEA results for the 106 custom gene sets related to hematopoiesis and leukemia
Genes (7): GATA2 GDI2 GEMIN2 PDE10A POU2F2 RPL37 SQOR

Column: mmc4.xlsx-Data_file_S3_tab_1-Unnamed_280
Caption: compared with mock controls and safe vector designs (Figures 2E, 2F, 2H, and 2I; **Table S3**)  Table S3. GSEA results for the 106 custom gene sets related to hematopoiesis and leukemia
Genes (8): BEX4 CLK1 EPPK1 HPSE MPPE1 MYL4 NT5DC2 TFPI

Column: mmc4.xlsx-Data_file_S3_tab_1-Unnamed_281
Caption: compared with mock controls and safe vector designs (Figures 2E, 2F, 2H, and 2I; **Table S3**)  Table S3. GSEA results for the 106 custom gene sets related to hematopoiesis and leukemia
Genes (9): CXCR5 F2R FHIP2A MOSPD2 MRPS2 NR3C1 PLA2G4A PPIH SERPINB5

Column: mmc4.xlsx-Data_file_S3_tab_1-Unnamed_282
Caption: compared with mock controls and safe vector designs (Figures 2E, 2F, 2H, and 2I; **Table S3**)  Table S3. GSEA results for the 106 custom gene sets related to hematopoiesis and leukemia
Genes (9): ATXN1 AVP FAM171B IFIT3 RPP40 TBXAS1 TSPAN4 TUBB2B VAV3

Column: mmc4.xlsx-Data_file_S3_tab_1-Unnamed_283
Caption: compared with mock controls and safe vector designs (Figures 2E, 2F, 2H, and 2I; **Table S3**)  Table S3. GSEA results for the 106 custom gene sets related to hematopoiesis and leukemia
Genes (7): DEPDC5 KIF23 MLLT3 NRIP1 PANX2 PXDN TKT

Column: mmc4.xlsx-Data_file_S3_tab_1-Unnamed_284
Caption: compared with mock controls and safe vector designs (Figures 2E, 2F, 2H, and 2I; **Table S3**)  Table S3. GSEA results for the 106 custom gene sets related to hematopoiesis and leukemia
Genes (9): ALDOB FOXA3 IGF2 LILRB1 PDIA4 PTGER2 TAL1 TCEAL9 VAPA

Column: mmc4.xlsx-Data_file_S3_tab_1-Unnamed_285
Caption: compared with mock controls and safe vector designs (Figures 2E, 2F, 2H, and 2I; **Table S3**)  Table S3. GSEA results for the 106 custom gene sets related to hematopoiesis and leukemia
Genes (9): ADAM9 CD52 ESCO1 H1-0 MPP2 PGBD1 PPP1R2 TTC3 UBE2G1

Column: mmc4.xlsx-Data_file_S3_tab_1-Unnamed_286
Caption: compared with mock controls and safe vector designs (Figures 2E, 2F, 2H, and 2I; **Table S3**)  Table S3. GSEA results for the 106 custom gene sets related to hematopoiesis and leukemia
Genes (9): ARIH1 CLDND1 EIF2S3 FAM110B GOLGA6A HOXA5 PTCRA PTGIR VDR

Column: mmc4.xlsx-Data_file_S3_tab_1-Unnamed_287
Caption: compared with mock controls and safe vector designs (Figures 2E, 2F, 2H, and 2I; **Table S3**)  Table S3. GSEA results for the 106 custom gene sets related to hematopoiesis and leukemia
Genes (9): BCL6 BTBD1 CALCOCO2 CRTAP KRT8 RPS6KA1 TRIM24 USP19 WDHD1

Column: mmc4.xlsx-Data_file_S3_tab_1-Unnamed_288
Caption: compared with mock controls and safe vector designs (Figures 2E, 2F, 2H, and 2I; **Table S3**)  Table S3. GSEA results for the 106 custom gene sets related to hematopoiesis and leukemia
Genes (9): BCL2 BEX1 CEP170 CTNNA1 GCLC MTHFR PJA2 SLCO3A1 TANC1

Column: mmc4.xlsx-Data_file_S3_tab_1-Unnamed_289
Caption: compared with mock controls and safe vector designs (Figures 2E, 2F, 2H, and 2I; **Table S3**)  Table S3. GSEA results for the 106 custom gene sets related to hematopoiesis and leukemia
Genes (8): ARHGEF12 DARS2 EVC2 FANCL SNX27 SPANXA1 STAM STK10

Column: mmc4.xlsx-Data_file_S3_tab_1-Unnamed_290
Caption: compared with mock controls and safe vector designs (Figures 2E, 2F, 2H, and 2I; **Table S3**)  Table S3. GSEA results for the 106 custom gene sets related to hematopoiesis and leukemia
Genes (9): BIN1 CBX7 CEBPG IL10RB PTX3 SOCS6 TGIF2 VAMP8 VDR

Column: mmc4.xlsx-Data_file_S3_tab_1-Unnamed_291
Caption: compared with mock controls and safe vector designs (Figures 2E, 2F, 2H, and 2I; **Table S3**)  Table S3. GSEA results for the 106 custom gene sets related to hematopoiesis and leukemia
Genes (8): ADM COX5B GJA1 ID3 NOTCH3 PIK3CD POFUT2 SERPING1

Column: mmc4.xlsx-Data_file_S3_tab_1-Unnamed_292
Caption: compared with mock controls and safe vector designs (Figures 2E, 2F, 2H, and 2I; **Table S3**)  Table S3. GSEA results for the 106 custom gene sets related to hematopoiesis and leukemia
Genes (8): AIF1 CDCA3 CRLF3 H2BC21 RPS6KA3 SPINK2 TACSTD2 WBP11

Column: mmc4.xlsx-Data_file_S3_tab_1-Unnamed_293
Caption: compared with mock controls and safe vector designs (Figures 2E, 2F, 2H, and 2I; **Table S3**)  Table S3. GSEA results for the 106 custom gene sets related to hematopoiesis and leukemia
Genes (8): ARG2 BCL11A ME3 MRPS17 PGK1 TCEAL8 TIMP3 TNFSF4

Column: mmc4.xlsx-Data_file_S3_tab_1-Unnamed_294
Caption: compared with mock controls and safe vector designs (Figures 2E, 2F, 2H, and 2I; **Table S3**)  Table S3. GSEA results for the 106 custom gene sets related to hematopoiesis and leukemia
Genes (8): CERKL LRCH2 MAPK9 NEK9 ORC1 SOX6 TTC28 ZNF92

Column: mmc4.xlsx-Data_file_S3_tab_1-Unnamed_295
Caption: compared with mock controls and safe vector designs (Figures 2E, 2F, 2H, and 2I; **Table S3**)  Table S3. GSEA results for the 106 custom gene sets related to hematopoiesis and leukemia
Genes (7): COL24A1 GALNT1 GLUL GMNN GTF2H4 PTP4A1 SLC25A51

Column: mmc4.xlsx-Data_file_S3_tab_1-Unnamed_296
Caption: compared with mock controls and safe vector designs (Figures 2E, 2F, 2H, and 2I; **Table S3**)  Table S3. GSEA results for the 106 custom gene sets related to hematopoiesis and leukemia
Genes (5): ACTA1 JAK1 PIR RAMP1 TIMM13

Column: mmc4.xlsx-Data_file_S3_tab_1-Unnamed_297
Caption: compared with mock controls and safe vector designs (Figures 2E, 2F, 2H, and 2I; **Table S3**)  Table S3. GSEA results for the 106 custom gene sets related to hematopoiesis and leukemia
Genes (6): COQ2 DTNA GJA1 NDUFA2 RXYLT1 SMOX

Column: mmc4.xlsx-Data_file_S3_tab_1-Unnamed_298
Caption: compared with mock controls and safe vector designs (Figures 2E, 2F, 2H, and 2I; **Table S3**)  Table S3. GSEA results for the 106 custom gene sets related to hematopoiesis and leukemia
Genes (7): CALHM6 CEACAM4 F2RL1 KRT10 PBX1 RPLP1 STIP1

Column: mmc4.xlsx-Data_file_S3_tab_1-Unnamed_299
Caption: compared with mock controls and safe vector designs (Figures 2E, 2F, 2H, and 2I; **Table S3**)  Table S3. GSEA results for the 106 custom gene sets related to hematopoiesis and leukemia
Genes (5): ADA GPS2 HSPA9 RB1CC1 TRIP6

Column: mmc4.xlsx-Data_file_S3_tab_1-Unnamed_300
Caption: compared with mock controls and safe vector designs (Figures 2E, 2F, 2H, and 2I; **Table S3**)  Table S3. GSEA results for the 106 custom gene sets related to hematopoiesis and leukemia
Genes (7): CAT CD68 JAM2 NKX2-3 POP7 SLC16A2 YBX1

Column: mmc4.xlsx-Data_file_S3_tab_1-Unnamed_301
Caption: compared with mock controls and safe vector designs (Figures 2E, 2F, 2H, and 2I; **Table S3**)  Table S3. GSEA results for the 106 custom gene sets related to hematopoiesis and leukemia
Genes (6): ALDH1A1 KIF23 SCHIP1 SCN9A SF1 TIMELESS

Column: mmc4.xlsx-Data_file_S3_tab_1-Unnamed_302
Caption: compared with mock controls and safe vector designs (Figures 2E, 2F, 2H, and 2I; **Table S3**)  Table S3. GSEA results for the 106 custom gene sets related to hematopoiesis and leukemia
Genes (7): ALDH7A1 ARG2 CEP170 GEMIN6 NEMF PLTP PYGM

Column: mmc4.xlsx-Data_file_S3_tab_1-Unnamed_303
Caption: compared with mock controls and safe vector designs (Figures 2E, 2F, 2H, and 2I; **Table S3**)  Table S3. GSEA results for the 106 custom gene sets related to hematopoiesis and leukemia
Genes (7): ARL4C KEL MCM5 PRTN3 RPA3 SLC8A1 TENM1

Column: mmc4.xlsx-Data_file_S3_tab_1-Unnamed_304
Caption: compared with mock controls and safe vector designs (Figures 2E, 2F, 2H, and 2I; **Table S3**)  Table S3. GSEA results for the 106 custom gene sets related to hematopoiesis and leukemia
Genes (7): CPSF3 ENTPD1 KCP PDLIM1 RPA2 RPS6 TNFAIP2

Column: mmc4.xlsx-Data_file_S3_tab_1-Unnamed_305
Caption: compared with mock controls and safe vector designs (Figures 2E, 2F, 2H, and 2I; **Table S3**)  Table S3. GSEA results for the 106 custom gene sets related to hematopoiesis and leukemia
Genes (7): ADGRG6 ANAPC10 EXOSC7 HMGN3 HSPA6 XBP1 ZNF235

Column: mmc4.xlsx-Data_file_S3_tab_1-Unnamed_306
Caption: compared with mock controls and safe vector designs (Figures 2E, 2F, 2H, and 2I; **Table S3**)  Table S3. GSEA results for the 106 custom gene sets related to hematopoiesis and leukemia
Genes (7): BSPRY CHEK1 DACH1 KHK MANF NAPRT TNP2

Column: mmc4.xlsx-Data_file_S3_tab_1-Unnamed_307
Caption: compared with mock controls and safe vector designs (Figures 2E, 2F, 2H, and 2I; **Table S3**)  Table S3. GSEA results for the 106 custom gene sets related to hematopoiesis and leukemia
Genes (7): BCL2L1 CRB3 EMP2 GHR PNLIPRP1 RPL27A STK3
